Paper: PMC9691738
Gene lists read by software from the paper's tables and supplementary files (Rummagene). Names were converted to human gene symbols, whatever the organism studied; row order is not kept.

Column: 41598_2022_Article_24443.pdf-4-Gene_name; 41598_2022_Article_24443.nxml--Gene_name
Caption: RNA was reverse transcribed to cDNA using the cDNA archive kit (Qiagen; Cat no: **2**)  Primer listCD4423SPP1VEGFA19FOXO1POSTN22RUNX2β- ACTIN20
Genes (6): CD44, FOXO1, POSTN, RUNX2, SPP1, VEGFA
